Paper: PMC12298116
Gene lists read by software from the paper's tables and supplementary files (Rummagene). Names were converted to human gene symbols, whatever the organism studied; row order is not kept.

Column: vaccines-13-00718.nxml-Table_A2-Marker
Genes (14): CD14 CD19 CD2 CD38 CD40 CD5 CD70 CD80 CD86 CLEC4C CLEC9A IL3RA NCAM1 THBD
